Paper: PMC4007492
Source: Rummagene, which extracts columns of genes from supplementary tables. Genes are given as human symbols even where the study used another organism, and not in the table's order.

Column: 1479-7364-8-6-S2.xlsx-Supp_Table_2-Unnamed_1
Caption: 54 containing core probes on the exon arrays (genes are listed in Additional file **2**)  Additional file 2: Table S2Significant changes in expression among heart tissues (fold change)  Click here for file
Genes (52): ABAT, AMY1A, ANKRD7, APOC3, AQP3, AZGP1, CA2, CD24, CD36, CKS2, COL6A2, CSH1, CXCL2, DES, DLK1, ENC1, EVI2A, FABP4, GJA1, IGFBP1, KRT13, KRT14, KRT6A, KRT7, MAFF, MSMB, MYL2, MYL9, NEB, NEFH, NNMT, NRGN, NTRK2, OLFM4, PCP4, PEG3, PERP, PPBP, PRKCB, PTPRC, PTX3, S100A9, S100P, SCG5, SMR3A, SNAP91, SPP1, SST, TCEAL2, TF, TFPI2, THBS1
